Paper: PMC12391180
Gene lists read by software from the paper's tables and supplementary files (Rummagene). Names were converted to human gene symbols, whatever the organism studied; row order is not kept.

Column: 12975_2025_1348_MOESM1_ESM.docx-4-Plasma_cytokine
Genes (6): IL10 IL13 IL2 IL4 IL6 TNF
